Gene lists read by software from the paper's tables and supplementary files (Rummagene). Names were converted to human gene symbols, whatever the organism studied; row order is not kept.

Genes (43): PRKACB, ARRDC3, XKR4, NR4A2, WNT3, NKX6-1, CS, KLHL42, VAMP3, HOMER1, STEAP2, TKTL2, CCDC152, VWC2, SGPP1, GPR137B, SLC35D1, RASEF, TSPAN12, EDNRB, PATE2, ZBTB18, VWC2L, ZMAT3, MB21D2, MTX3, CLDN22, RNGTT, MID1, NAALADL2, ZNF226, FAS, SYT10, ATPAF1, FUT9, MDM4, PCGF5, ID4, ZNF83, MTRR, DENND1B, CRY1, SNX3
Column: JEV2-10-e12136-s002.xlsx-Common_target_genes-Genes_targeted_by_both_miR-365-5p_and_miR19a-3p_n_46
Caption: may be affected by androgen‐responsive miRNAs, we performed IPA miRNA Target Filter Analysis for miR‐19a‐**3**  Supporting information  Click here for additional data file

Genes (1119): FKBP15, PDIK1L, KLF13, ARC, DCUN1D4, DIRAS2, CACUL1, ATXN1L, CAMSAP1, ATPAF1, GMNC, PLXNC1, BTG1, NEUROG1, KIAA2013, SLC2A4RG, MTCL1, GSKIP, SKIDA1, SLC10A4, DSEL, UCP3, ZDHHC18, SIRT5, H3C14, EDNRB, ZFPM2, DLX3, KCNK17, ATP12A, RAB1A, TNPO2, LRRC8B, SYBU, ZNF264, LONRF1, IP6K1, PTPN20, VWC2L, SIX4, SBF2, RB1CC1, ATP6V0E1, SHTN1, B3GALNT2, DYNLL2, DHX40, APPL1, KDELR3, PTS, FOXD4L1, FIBIN, ARHGAP1, ANKRD34A, NPTN, CTDSPL2, KCNK10, GJA1, HOXA5, ARL8B, NPFFR2, NME7, MTX3, ITSN1, CNKSR2, KRCC1, FXR1, TMEM196, ZBTB18, ZNF717, STK33, SACK1D, ODF4, MLLT10, STK39, ACBD5, RBM25, EIF4G2, SFMBT1, FBXO48, CYTL1, EFR3A, DDX3Y, TXK, PHF14, NUP54, WNT7B, PRKAA1, ZER1, SLC31A2, XYLT1, TNFRSF12A, RBBP8, ITCH, ZNF738, RAP2B, TMBIM6, DHRS3, PRKACB, ICA1L, B4GALT2, IREB2, RASSF2, SEC24D, FHL5, GNAQ, HS2ST1, SOCS1, MAP3K12, TPRG1L, IRX4, BCL2L11, LMLN, TRPS1, MRPL50, GNRH1, NKX6-1, HS3ST1, NACC1, NCKAP5, SNIP1, BPTF, USP33, CPEB1, ELL2, DENND1A, PLCB1, GRSF1, SLC24A3, PXDN, PPFIA2, CAMSAP2, MRRF, CASTOR1, KCNJ10, SV2A, LDAF1, GABRB2, MLIP, XG, RNF125, FHIP1A, CFAP90, DNAJC16, SMYD2, MBNL1, TRPC3, RNGTT, SAMD4A, ZNF445, SH3KBP1, SATB1, HYAL1, SMAD5, SOX4, ZBTB20, BCO1, BTF3L4, NPAS2, WAC, PPP2R5E, KRTAP3-1, SYT1, CENPN, CEACAM8, ZMYND12, GRB10, PON2, NBEA, C2CD5, RAPGEF4, PFN2, ZBTB4, ADRM1, WNT10A, JADE1, KCNA4, SYT15, MIGA1, SPTA1, TRIM2, PIANP, ALOX5, SCN4B, IFI44L, POU4F1, PDE5A, MTIF2, PHIP, AFTPH, GIGYF1, NCKAP1, CAST, UTY, ANOS1, HABP2, HRK, AGO1, MOG, TEK, ATL2, ANO1, PKNOX1, CCND1, NBEAL2, MECOM, CARMIL1, POC1A, MFSD6, GET3, CCDC152, SNX13, SMOC1, FAM114A1, CBFB, ZNF736, AKAP1, SGPP1, PTEN, ANO3, CLTC, KLF12, SIX6, ATG16L1, KCNE4, ROGDI, PURB, STEAP2, CEP55, F3, SLC25A6, C2orf42, CLIP4, PRPF19, NDUFA10, EIF4A2, SIN3B, HSPA2, DMXL2, REEP1, GINS1, ZNF468, FOXF2, PROX1, SLC25A12, SAMD12, TACR2, COX8C, FRS2, SEMA4C, SNX17, SPRR1A, SLC30A7, RCAN3, RAP2C, TXLNG, RPL39L, CD200R1, MUC21, DPYSL5, VPS4B, NPEPL1, BRD9, TRIM33, RBMS1, SRPK2, BMPR2, VWC2, STK38, HOMER1, ZNF711, ZMYND11, SNX31, RELCH, NHSL2, PI15, BRWD3, RAI2, RUNX1T1, BNC2, PCLAF, AUH, ABHD17C, CNR1, ENPP5, EIF4E3, PPP6R1, CCDC126, AK4, DENND1B, TNRC6B, PCDHA13, TIA1, CIMIP6, HRH1, ZNF226, MIER1, MGAT5, MCRIP2, IL1R1, RAB8B, KCNV1, RAB21, DGKE, SPATA2, LONRF3, TXLNA, CSN3, LCLAT1, LYVE1, CNGA3, FAT3, RASSF5, HBP1, MID1, SLC1A2, CCDC6, HIF1A, RPS4Y1, STS, H3C15, EPG5, ADAM12, GTF2A1, AP3M2, JTB, CNOT6L, MBD6, CD22, NFIB, DENND6A, PPP1R15B, INSIG2, TENT5B, NFIA, EPN2, POSTN, NBEAL1, SLC9A6, SDC1, FBXO28, APOLD1, AQP5, GZMK, ARAP2, CA5B, CBX1, RPS6KA2, ADD3, PLCL2, FBXO36, TNIP1, TBC1D25, ZNF521, LDAH, IFNA2, AEBP2, SNX5, RNF38, EYA4, PCDH10, PTAR1, CLU, PCBD2, GPR158, TNFAIP3, AGFG1, BNIP2, PDCD1LG2, EDARADD, CREBL2, WWP1, ZDHHC7, RUNX3, MS4A10, SMOC2, KBTBD7, ZNF217, RFX4, FICD, PPP1R13L, DOCK10, IL20, PGM2L1, PHAX, ZBTB11, CHST1, RRAGD, DNAAF9, ADNP, ZNF528, NAP1L2, PATL1, TOGARAM1, TRIM37, PCDHA8, CCDC144A, RASA1, MID1IP1, ZNF682, LIMS2, PCDHA7, MYBL1, EPC2, KDM6A, ST8SIA1, CCM2, MTRR, ARL8A, RGPD4, UPP2, GPR137B, PCDHAC1, MAB21L2, CLIC4, KATNAL1, NMT2, KLHL20, MDM4, GIMAP6, ROBO2, SF3B3, PCDHAC2, KRTAP26-1, ATXN1, PHF11, APAF1, RAB18, OTUD1, SPTSSA, PIK3IP1, PPP6R3, LRP2, MIER3, CYLD, VSTM2B, STK26, VPS37A, TENT2, RAB26, PSD, KRTAP19-3, MAD2L1, DCUN1D3, ARHGAP12, DOCK4, CHP1, AGPAT5, COQ10B, CASP10, OMG, IPMK, UBQLN1, LGALSL, ACSL4, RASEF, PCDHA6, SH2D6, BTAF1, NR3C2, EYA1, MPPED2, EPHX4, FN3KRP, ARRDC3, RBM7, ABR, ZNF716, PMEPA1, GRK6, GRK7, MYLIP, PRKN, BARHL2, PSG2, B4GALT5, ZNF300, RALGPS1, FGF6, DLX1, TMEM215, VTI1A, ZNF83, RICTOR, GLS, FUT4, GNPTAB, METTL15, LHX9, PPP1R12A, FUT9, LSM12, ELK3, LEMD3, MAP2K3, AP3S2, NEUROD1, PTPRG, TNF, USP12, KCNG1, ABCB7, CD4, UBXN2B, KCTD4, PCDHA12, ANXA7, NR4A2, MRPL35, MAF, INHBB, PIK3CB, PRKRA, SIGLEC8, TOR1B, MYOT, CGN, PITX1, ZFP91, CRABP1, ACO1, IGSF3, GPR39, SLC6A11, CACNA1C, FAM167A, TANGO2, FAM43A, EOGT, HNRNPUL1, RASL12, RGL1, ZNF134, GULP1, RNF167, ZNF721, FGF10, DCP2, WIPF3, OSBPL11, DZANK1, ARRDC4, HOXA9, RAP1A, RAB34, LNPEP, SPTSSB, VCF1, EMSY, ERBB4, KIF13A, PPM1A, C2orf15, WRNIP1, SYT11, DUT, MFAP3L, MTMR10, ETV5, MLYCD, NEDD1, KLF7, NCOA4, C2orf80, ADSS2, PABPC4L, FRZB, SAMTOR, DBN1, KPNA3, ATG4D, PCDHA11, SYT6, ARMCX4, MOB1B, HHEX, KHDC4, MPZL3, FBXO16, E2F8, ZNF516, NAV3, SMCR8, SPART, ZNF367, CCN2, NAALADL2, SOS2, PLA2G10, HIPK3, FAS, SLC9A2, MRTFB, PCDHA5, POU3F2, IGFBP3, CDKL1, NRBP1, MTMR6, DIPK1A, CCNT2, PRUNE2, NMRK1, PFN1, SYT10, ACTR3C, BOD1L2, C22orf31, WNT3, BEND4, WBP2, GOLGA6A, ULK2, MINDY2, LIN52, SLC8A1, SEMA6B, BNIP5, PCDHA10, THBS1, NUDT13, PRR5L, NIPAL1, GJD2, RBMS3, DNAJB1, KLHL3, FRK, FBXW11, PAK6, RFTN1, TSPAN12, RTN1, IFNA6, PHLDA3, CYSLTR1, KLHL17, ZNF772, SYNPO2, IFNW1, SEL1L, ETFRF1, TMEM45B, NALF1, ATF2, FAM222B, FLCN, CNOT6, CFAP97D1, AP1G1, HAVCR1, CBY1, TENT5A, MYCL, SECISBP2L, WDR20, HECTD3, LBH, ST18, TUB, ZNF135, SLC26A4, FBXO8, RHEBL1, DSN1, RAF1, GOLGA8F, CRY1, WASL, REEP3, PLAA, ANKRD66, SLC6A6, ARPP19, ZPLD1, GABRR1, SATB2, DNAJA2, VAPA, IGF1, TFB1M, C3orf70, KCNJ2, MREG, MACROD2, CFAP92, MACIR, RAB2B, S100PBP, ATP2B2, PCDHA2, ZNF680, SPOCK1, TMPRSS12, TNRC6A, ABHD5, TSC1, ZMAT3, PTGFR, SOCS5, QKI, SEC61A2, SLC24A4, SGK1, RAB33B, XKR4, PHTF2, TSPAN18, HADHB, ASB4, PTPN4, EGF, TAOK1, PRICKLE2, ARID5B, HS3ST5, MMP7, TAF4B, SERINC3, MAP4K3, REST, TRERF1, ARFGEF1, CPD, GRIN2A, CR2, HNRNPF, PRMT2, MBNL2, SEC11A, SLC37A1, PDRG1, ARK2C, ATXN7, IMPDH1, DLG5, RNF19A, CA13, MDFIC, ZC3HAV1L, EHBP1, SLC49A4, DNAI1, GUCD1, R3HDM2, PCGF5, CLOCK, TRAK2, MBD4, FAM177B, SLC35F3, GCNT2, CUX1, CREG2, ANGEL2, HEMK2, ASB7, ST3GAL5, ARFGEF3, ATF7IP2, RNF11, MED18, ROR1, STX18, HARS1, SLC17A6, ITPKB, FBXL4, CLDN22, WDR1, PRRT3, TDRD10, NIBAN3, WDR45B, SKIL, PTGES3, ARHGDIG, PHF13, BTBD7, LIMCH1, RBP1, MATN3, SMCHD1, LRP2BP, TGFBR2, DTNA, KLHDC2, CYSTM1, NSUN5, YIPF6, AMMECR1L, EXOC6B, MATN2, ZBTB10, CSF2RB, HGF, TLR5, S1PR1, TMEM63B, ZBTB37, STAMBPL1, WDR35, KSR2, PRKAR2A, TNFRSF1B, KBTBD8, MAP3K21, LLGL2, SLAIN1, INO80D, FASTK, RHOB, SLC34A1, ZFYVE9, PHF20, STOX2, MAPK1, KLF10, CA8, SCN1B, CS, PRC1, ALS2CL, ARMC8, TMEM250, ZDHHC23, EVI5L, ARID4B, RNF145, CXCL2, ADAMTS18, BMP3, SHCBP1, MMD, ATXN7L1, C5, DAD1, ZNF831, CHD5, GJC3, KLF6, VPS35, ACTN1, PIK3CA, VTI1B, UBAP2L, PCTP, CUL5, GABRA4, BAK1, ZNF146, STRN3, SRPX, NIPAL2, ARHGEF26, SAMD8, SLC35D1, LCE2B, ADIPOR2, ZNF839, WNT9A, TCIM, RAPGEF2, MSI2, NDFIP1, ID2, KRT23, PCDHA4, NDFIP2, SNX27, MRPL17, ITGB8, ZNF684, TIMM29, PCDHA1, GDA, SUN1, KLHL15, SLC4A7, EMX2, PSG1, KLHL11, RTN4, PRSS54, ZBTB46, LPGAT1, PPTC7, ALG2, SMARCD2, MAPK6, EREG, NEXMIF, MEDAG, ZNF562, JAZF1, CYB561D1, ARFIP1, CPXM2, SYNM, CREB3L2, FOXP2, SLC9A1, PLPPR1, HPRT1, EPS15, GSTM2, FOXL2NB, THSD7A, FOXD4, TENM3, PCED1B, PDE7B, ZNF451, TMEM64, BCL3, ITPRIPL2, NFIC, ATP6V1B2, BAMBI, MICAL2, FAM91A1, TSHZ3, WBP1L, CRACD, BFAR, TMEM45A, GFPT1, SCAI, PRKX, CASP8, PIK3R3, G3BP2, MEF2A, ABCD3, CNOT7, CGGBP1, GLRA3, CCND2, BAG5, FOXP1, TET3, PNRC1, DDX6, EVC2, CREBRF, HOXD1, RSPH3, ITGB6, SCN3A, STK32B, SOCS3, PLA2G2D, TOR1AIP2, NME4, CLCN6, SH3D19, KPNA6, PTP4A1, IDNK, CDC23, TRIM23, PPIL1, G0S2, DCPH1, ZNF107, CLIP1, CHMP4B, TGM3, VAMP3, RAP1B, CDS1, MXD1, SMARCA2, GABARAPL1, BCAR3, PCDHA9, MAN1C1, SULF1, SEC63, CGAS, UBQLNL, ARHGAP11A, PHAF1, TMEM117, CBLN2, ZNF880, DCTN3, ZNF385B, ZFAND5, DYTN, INO80, CTSK, RPS6KA5, ERCC4, GSC, NDNF, ACOX3, TESK2, H4C14, TGIF1, CALCR, KLHL42, MMGT1, PIGS, POLE4, ANKRD10, RORA, ZFAND6, KDM2A, SNX3, ELOVL5, TBK1, MLEC, STK35, ADGRL2, ESR1, FMR1, PLXNA4, RIN2, EFNB2, NDUFB2, SEC14L3, UBL3, EMC7, RRAGC, TCL1B, CLCN2, PIKFYVE, IL26, MSMO1, AFF1, TBC1D8, NCKIPSD, KCNQ5, PCDHA3, CRCP, NPY2R, KLHL28, ACSL1, F2RL1, CYP2U1, RCOR3, RAB13, FZD6, FAM8A1, PARD3, UNC13A, SLC35F1, MOSMO, ELMOD2, FOSL1, CAPRIN2, RNF111, STAM2, CNTFR, NCBP2, CDH20, INHBA, TKTL2, VMP1, MKRN1, ADRB1, HECW2, LDLR, RIC3, NCALD, SEPTIN7, CEP350, KALRN, CCNL1, RDH12, BRK1, LRCH1, YTHDF2, PALLD, HIC1, MRGPRX2, PRRG4, GDAP1, BEX3, CCL20, WDR44, SRSF6, PPP2R5A, MED12L, BICD1, GPCPD1, C10orf71, JARID2, FAM110C, BRD10, GTF2H1, DNAJC27, RGS21, MEMO1, ABCA1, PTCHD4, FAM9C, ATP2C1, PATE2, ID4, TDP1, TMEM267, MB21D2, CHIC1, LRIG1, EXOC5, OR12D3, CERCAM, SLC6A8, STX12, FAM76B, PRLR, KCNS2, DKK3, CSRNP3, MYCN, PLAG1, GAREM1
Column: JEV2-10-e12136-s002.xlsx-miR-19a-3p_targets-miR-19a-3p
Caption: may be affected by androgen‐responsive miRNAs, we performed IPA miRNA Target Filter Analysis for miR‐19a‐**3**  Supporting information  Click here for additional data file

Genes (485): ELOVL7, APOL6, MTUS1, TLCD4, NHLRC2, ACCS, AK3, RNF135, ANKRD62, RAB3GAP1, ZNF730, CSTA, GLDN, PRKCB, ERI2, LMOD3, CCDC152, LIPA, PTTG1IP, OGN, NFE2, RCAN2, CYP7B1, SCAF8, ZNF655, CEP295NL, ELOA2, C11orf87, SULT1E1, ZC3HAV1, TMEM252, HMGB2, ROM1, MDM4, GYG1, SLC7A6OS, PERP, CCT4, GAPT, SPRTN, ATAD2, RAB30, PROK1, CNPY1, BRCC3, PTH, SC5D, CLEC2D, MAGEB16, POLR3G, LMBR1, TSPAN12, AGL, FYTTD1, EDNRB, DERL2, H2AC25, NAALAD2, CFHR4, RAB11FIP2, SULT1B1, AWAT2, KLRG1, BLMH, STYK1, TMEM169, PROCR, MYCBP, KLRC2, TC2N, RSL24D1, CACNG1, ACTR3B, RDH11, TAF11, AAR2, GEN1, SLC36A3, MGARP, CLEC4E, COCH, CCDC178, CR1, BHMT, PF4, HARS2, NUP153, ZBTB40, AICDA, SGPP1, MB21D2, ID4, LETMD1, CALHM4, TREML4, PON3, ELF5, IQCH, WFDC13, ZNF804A, PCMT1, MLF1, BMX, FZD3, FKBP14, LYSMD3, CCDC169-SOHLH2, LRR1, GUCY1B1, FRYL, S100A7A, CDYL2, CKS1B, CIAO2A, RRAGB, MINAR2, MLH1, MIF4GD, SYT10, CRY1, PLPPR4, POTEC, CDK19, POLE2, KRTAP1-1, KPNB1, HACE1, RAET1E, BNIP3L, S100A10, GBE1, NUP85, COX7C, CMSS1, ARGLU1, SEC16B, SLC1A3, PMP2, PLEKHB2, MRFAP1L1, GPR137B, FBXL3, SEC31A, FAS, STEAP2, CDC14A, TFDP3, SLC25A53, ALKBH8, HMOX1, ZBTB26, FUT9, TRIM7, WNT7A, KCNJ3, INHBC, IMPG1, NDST3, RCHY1, SUCNR1, SNRPA1, CYYR1, LSMEM1, SUGCT, SPAST, TMEM245, KCNN2, ATP1B4, IL13RA1, FSD2, HSP90AA1, SERTM1, UBL4A, G6PC1, GPR135, ABHD3, HFE, FBXL2, VAPB, UGT2A1, PRKACB, MFAP5, TKTL1, CADM2, SLC35D1, RASEF, MMP16, GABPA, DPF3, RNF4, CCNYL1, ZBTB8A, DSG2, USP44, PLD5, KCTD6, RPL17-C18orf32, COX7A2, GPR176, AIG1, TIMM9, CFHR3, ZNF510, PGAP1, UBE2K, MFAP3, VWC2, WFDC5, GOLGA8J, MTRR, LIN7A, NT5C3A, CAPN6, CREG1, SAYSD1, TM4SF1, MTCH1, CAMK4, RTN3, PABIR3, RAC1, BTF3, TKTL2, PHYH, GNPTG, SLC10A1, FGF7, VWC2L, TMEM243, SPX, EBF1, RAB28, MCL1, SHISA2, MLANA, STARD5, OPRPN, CD177, SDCBP, ACTG1, EDNRA, GLRB, SLC22A10, DYNC1LI2, PGBD1, ZNF586, TRIM58, UCHL1, GNB4, LURAP1L, ZNF584, C6orf58, HSF5, DNAJB14, CYB5D1, FNBP1, NR4A2, TM4SF20, NKX6-1, PLP1, GCSAM, C2orf78, ST6GALNAC5, TSGA10, HELT, COQ2, LGR4, FUCA1, RHBDL2, PGAP4, SPATA3, YIPF4, RIMOC1, SOD1, CNPY4, PPM1E, DENND1B, ZFAND1, GMFB, MET, TMEM185B, HMCES, HMGA2, TMEM221, GPR63, WT1, DCTN6, RAD23A, ZC3H11D, GSTO1, NDUFAF7, TRAT1, EIF3A, BTC, LIN54, VEGFA, PIK3R1, PCDH15, ZFYVE16, ZDHHC13, CDC42EP2, EIF1AX, XRCC4, MAP10, HMMR, LGSN, BEND6, OR6A2, DUSP11, RLIM, CNOT8, TAF13, PRPF40A, DOK6, FKBP9, PARD3B, ZMAT3, TP53, OXR1, LIX1, ZNF226, EMCN, ZNF24, TXNDC2, NPVF, ISCA2, STX7, HOMER1, KCNA5, DR1, GMCL1, SERP1, TMEM50A, ATP6V1E1, HPGDS, COPS7A, ZNF599, CBLN1, ELMOD1, TTC29, HIKESHI, KLHL42, EIF1AY, DDX20, DRAM2, PRKAR2B, RPL34, BSPH1, IKZF2, ARID2, WARS2, ANKRD33, CLEC1A, DAOA, CCDC68, TSR1, ITGAV, NAALADL2, PCDHB4, VBP1, CLDN22, LUC7L, H2BC5, CTPS2, VMA21, WNT3, EDIL3, CDC123, PCP2, GYPE, YAP1, BSPRY, ADH6, BOLL, RAB27B, PDK4, ZBTB18, DUSP6, SLC17A2, HBD, RCN2, RAB12, AFF4, MTX3, GSTA2, LDLRAD1, CYP3A7, SPRR2F, EDC3, MID1, ANKRD36, PCYOX1, GOLGA4, UBA5, WEE2, EXO5, ZNF571, AGTR2, RHEX, MALRD1, CDNF, ELL3, YWHAB, KRTAP1-5, GRHPR, NTNG1, FAM217B, DEXI, DNAJC19, C20orf202, YTHDF1, ATP6V1E2, IRAK3, MGAT4C, ERMN, ACACB, TM4SF18, ARRDC3, NOAZFP, COMMD8, ACTR3, ADHFE1, YOD1, MMP21, CENPX, SHOX, TPD52L3, TCF19, RAD23B, TGOLN2, PCNP, NADK2, ATAD1, ZNF83, C18orf32, TCEAL9, PANX2, TNPO1, RSPO2, QSER1, LYRM4, MICU3, PATE2, TM2D1, MALL, HACD3, SELENOI, C2orf68, NXPH2, RAB7A, LAD1, CCNB3, PKIA, PCGF5, AKAP5, LRGUK, VAMP3, ZMPSTE24, SRSF3, ANKRD34B, SOWAHC, HOOK1, RWDD1, FADD, CALM1, NCEH1, ATPAF1, LRRC23, GLRX, TMEM106A, RGS6, ARL13B, RMI2, ENDOD1, RNF144A, NAA16, SNX3, RNGTT, CAMK2D, ZNF460, CNOT9, SOHLH2, XKR4, MIX23, CS
Column: JEV2-10-e12136-s002.xlsx-miR-361-5p_targets-miR-361-5p
Caption: may be affected by androgen‐responsive miRNAs, we performed IPA miRNA Target Filter Analysis for miR‐19a‐**3**  Supporting information  Click here for additional data file

Genes (71): MRPL43, EHF, NKX2-3, CDC42BPB, MAPK13, DNASE1L2, MMP25, NFATC2, ARFGAP1, EEF2, FGD6, ABHD17A, SIK2, UQCC1, SBF1, SPATA33, BRPF1, ZNF99, MAP3K3, PLCB3, FBXL16, EFNB3, ITSN1, PPFIA3, PIM3, NMT1, KRT86, MAP1LC3A, TBX1, MGRN1, LRATD1, EDEM3, ENG, GATAD2A, DDA1, ALDH8A1, LYPLA2, RPS6KA2, NPC1L1, TEX30, INTS15, BDKRB2, SEC14L2, GET4, H3C1, RPL7L1, BLTP3A, RNF4, ADCY9, PPP1R37, PSMD13, THOP1, LRFN1, SEC16A, TNFRSF8, PRKCE, FBXL18, ING5, RNF114, TLCD2, FOXL2, DPP4, TNFRSF11A, PSKH1, SOX12, MDM4, TBC1D31, JPH3, LRRC45, KRT13, COL22A1
Column: JEV2-10-e12136-s002.xlsx-miR-1307-5p_targets-miR1307-5p
Caption: may be affected by androgen‐responsive miRNAs, we performed IPA miRNA Target Filter Analysis for miR‐19a‐**3**  Supporting information  Click here for additional data file

Paper: PMC8374107
